Paper: PMC6917897 (part 2 of 3)
Gene lists read by software from the paper's tables and supplementary files (Rummagene). Names were converted to human gene symbols, whatever the organism studied; row order is not kept.

Column: sup_enu-eN-NWR-0283-19-s09.xlsx-Method_Precision_Score-Unnamed_2; sup_enu-eN-NWR-0283-19-s16.xlsx-Summary-Unnamed_4; sup_enu-eN-NWR-0283-19-s12.xlsx-Summary-Unnamed_4
Genes (10): CDC42, HCK, HLA-DRB1, HLA-DRB3, HLA-DRB4, HLA-DRB5, LIMK1, PRKCD, RAC1, VAV1

Column: sup_enu-eN-NWR-0283-19-s09.xlsx-Method_Precision_Score-Unnamed_3; sup_enu-eN-NWR-0283-19-s16.xlsx-Summary-Unnamed_5; sup_enu-eN-NWR-0283-19-s12.xlsx-Summary-Unnamed_5
Genes (10): H4C1, H4C11, H4C12, H4C16, H4C2, H4C4, H4C5, H4C6, H4C8, H4C9

Column: sup_enu-eN-NWR-0283-19-s09.xlsx-Method_Precision_Score-Unnamed_4; sup_enu-eN-NWR-0283-19-s16.xlsx-Summary-Unnamed_6; sup_enu-eN-NWR-0283-19-s14.xlsx-Summary-Unnamed_4
Genes (10): CDK5, NLGN1, RAB3A, SNCA, STX1A, STX1B, SYT1, SYT12, UNC13A, UNC13B

Column: sup_enu-eN-NWR-0283-19-s09.xlsx-Method_Precision_Score-Unnamed_5; sup_enu-eN-NWR-0283-19-s16.xlsx-Summary-Unnamed_7; sup_enu-eN-NWR-0283-19-s14.xlsx-Summary-Unnamed_5
Genes (10): RPL10, RPL11, RPL34, RPL37A, RPS12, RPS13, RPS15A, RPS25, RPS27, RPS29

Column: sup_enu-eN-NWR-0283-19-s09.xlsx-Method_Precision_Score-Unnamed_6; sup_enu-eN-NWR-0283-19-s16.xlsx-Summary-Unnamed_8
Genes (10): ALDOC, COX10, ENO2, ENO3, FXN, GAPDH, PFKM, PGAM1, PGK1, PGM1

Column: sup_enu-eN-NWR-0283-19-s09.xlsx-Method_Precision_Score-Unnamed_8; sup_enu-eN-NWR-0283-19-s16.xlsx-Summary-Unnamed_10
Genes (10): CD9, CNP, CNTN2, FA2H, KCNJ10, LPAR1, NKX6-2, OLIG2, PLP1, SH3TC2

Column: sup_enu-eN-NWR-0283-19-s09.xlsx-Method_Precision_Score-Unnamed_9; sup_enu-eN-NWR-0283-19-s16.xlsx-Summary-Unnamed_11
Genes (10): CDK5, DRD1, NLGN1, NRXN1, NTRK2, PTEN, RELN, SHANK3, SNCA, UNC13A

Column: ENEURO.0283-19.2019.nxml--Correlation_polarity
Caption: For subcortical memory, all 10 positively correlated genes were previously implicated in memory function (**Table 4**)  Candidate gene lists from subcortical analyses of memoryMemsMemorysubcortical+NLGN1UNC13BRAB3ASTX1ASYT12STX1BSNCASYT1UNC13AMemorysubcortical–RPS12RPS13RPS15ARPS29RPL11RPL37ARPL10RPS25RPS27
Genes (14): CTNNAL1, DYRK3, FGF18, FILIP1, FZD7, H1-3, HEYL, KCTD12, S100A10, SLC24A4, SPHKAP, TDRD1, TMTC1, TSPAN2

Column: ENEURO.0283-19.2019.nxml--Subcortical_analysis
Genes (15): BBLN, CA14, CRABP1, DUSP4, FAM222A, KIF19, LRRC2, MICAL2, NEUROD1, NNMT, NPTXR, PLEKHG5, SELENOP, SLC17A7, ZFHX4

Column: ENEURO.0283-19.2019.nxml--CL
Genes (18): NLGN1, RAB3A, RPL10, RPL11, RPL37A, RPS12, RPS13, RPS15A, RPS25, RPS27, RPS29, SNCA, STX1A, STX1B, SYT1, SYT12, UNC13A, UNC13B

Column: sup_enu-eN-NWR-0283-19-s16.xlsx-Known_genes-Memory-related_genes
Genes (425): AAAS, ABCA7, ABCC8, ABI2, ABL1, ABL2, ACTR2, ACY1, ADAM2, ADCY1, ADCY3, ADCY8, ADGRB3, ADNP, ADRA1B, ADRB1, ADRB2, AFF2, AGO1, ALDOC, ALK, AMFR, AMN, AMPH, ANK2, AP1S2, APBB1, APOE, APP, APPL1, ARC, ARF4, ASIC1, ATAD1, ATP1A2, ATP1A3, ATP7B, ATP8A1, ATXN1, ATXN2, B4GALT2, BCHE, BDNF, BIN1, BLOC1S1, BOD1, BRAF, BRINP1, BTBD9, BTG2, C1QL1, C4A, CACNA1C, CACNA1D, CACNA1E, CALB1, CAMK4, CASK, CASP1, CASP3, CASS4, CCND2, CD2AP, CD33, CD9, CDC42, CDK5, CEBPA, CEBPB, CELF1, CEP89, CHAT, CHRNA7, CHRNB2, CHST10, CLN3, CLN8, CLU, CNR1, CNTN2, CNTNAP2, COMT, COX10, CPEB3, CR1, CREB1, CRH, CRHR1, CRTC1, CTNND2, CTNS, CUX2, CX3CR1, CYP19A1, CYP7B1, DBH, DBI, DCANP1, DCDC2, DDC, DDHD2, DEAF1, DGKI, DKK1, DNAAF4, DRD1, DRD2, DRD3, DRD4, DRD5, DYRK1A, EGFR, EGR1, EGR2, EHMT2, EIF2AK4, EIF4A3, EIF4EBP2, ELAVL4, EN1, ENO3, EP300, EPHA1, EPHB2, EPM2A, ESR2, FA2H, FBF1, FEN1, FERMT2, FGF13, FMR1, FOS, FOSL1, FOSL2, FOXB1, FOXM1, FOXO6, FOXP2, FZD9, GABRA5, GAD1, GATM, GCLM, GHSR, GIP, GIT2, GLP1R, GLUD1, GM2A, GMFB, GPI, GPR88, GPRASP3, GRIA1, GRIN1, GRIN2A, GRIN2B, GRM4, GRM5, GRM7, GRPR, H3C1, H3C2, H3C4, H3C7, H4C1, H4C11, H4C12, H4C15, H4C16, H4C2, H4C4, H4C5, H4C6, H4C8, H4C9, HCK, HDAC4, HIF1A, HLA-DRB1, HLA-DRB4, HLA-DRB5, HMGCR, HRH1, HRH2, HRH3, HTR2A, HTR6, HTR7, HTT, IFT20, IGF1, IGF2, IL1B, IL1RN, INPP5D, ITGA3, ITGA5, ITGA8, ITGB1, ITPR3, JPH3, JPH4, JUN, KALRN, KAT2B, KCNAB1, KCNH1, KCNJ4, KCNK10, KCNK2, KCNK4, KIT, KLK8, KMT2A, KMT2B, KRAS, LCTL, LEO1, LHX8, LIMK1, LMX1A, LMX1B, LPAR1, LRRN4, MAGI1, MAN2B1, MAP1B, MAPK8IP2, MAPT, MCU, MDK, MECP2, MEF2C, MEIS2, MICU1, MOB2, MS4A6A, MTOR, MUSK, NANOS1, NBN, NCAM1, NCBP2, NDNF, NDRG4, NETO1, NEUROD2, NEUROG1, NF1, NFIX, NGF, NHLH1, NLGN1, NLGN3, NLGN4X, NLGN4Y, NME8, NOG, NPAS4, NPS, NPTN, NPTX2, NQO2, NRG1, NRGN, NRXN1, NRXN2, NRXN3, NSUN2, NTAN1, NTF4, NTRK1, NTRK2, NTS, NTSR1, NUP210, OPRK1, OXT, OXTR, PAFAH1B1, PAIP2, PAK1, PAK5, PAK6, PAM, PAX6, PDE1B, PDE4D, PDE5A, PDE8B, PDHA1, PER1, PFKM, PGAM1, PGM1, PGRMC1, PIAS1, PICALM, PJA2, PLA2G6, PLCB1, PLK2, POMK, PPP1R1B, PPP1R9B, PPT1, PQBP1, PRKAR1B, PRKAR2B, PRKCA, PRKCD, PRKCG, PRKCZ, PRKN, PRNP, PRX, PSEN1, PSEN2, PTEN, PTGS1, PTGS2, PTK2B, PTN, PTPRZ1, RAB32, RAB3A, RAC1, RAG1, RBFOX1, RCAN1, RCAN2, RELN, RGS14, RHO, RIC8A, RIN1, ROGDI, RPL10, RPL11, RPL12, RPL18, RPL3, RPL34, RPL35, RPL38, RPL41, RPL9, RPS13, RPS15, RPS15A, RPS16, RPS25, RPS27, RPS5, RPS6KB1, RRAD, S100B, SCAMP1, SCRIB, SCT, SERPINF1, SGK1, SHANK1, SHANK2, SHANK3, SHC3, SLC11A2, SLC12A5, SLC17A7, SLC24A2, SLC25A19, SLC29A2, SLC6A1, SLC6A4, SLC8A2, SLC8A3, SNAP25, SNCA, SORCS3, SORL1, SRF, STAU1, STRA6, STS, STX1A, STX1B, STXBP1, SYNGAP1, SYNJ1, SYNPO, SYT1, SYT12, SYT4, TAC1, TACR1, TACR2, TANC1, TBR1, TENT2, TH, THRA, TIFAB, TLR2, TMOD2, TNR, TOB1, TRAPPC11, TRPM7, TYRP1, UBA6, UBE3A, UCN, UHMK1, UNC13A, UNC13B, UQCR10, VAV1, VDAC1, VDAC3, VIP, VTN, WWOX, ZCWPW1

Column: sup_enu-eN-NWR-0283-19-s16.xlsx-Known_genes-Motor-related_genes
Genes (97): ADARB1, ADGRB3, ALDOC, ATP13A2, ATP1A3, ATP6AP2, BST1, C1QL1, CDK5, CNP, CNTN2, COX10, DKK1, DLD, DNAJC13, DNAJC6, DPP4, DRD1, DRD2, EGR1, EIF4G1, EN1, FA2H, FBXO7, FXN, GAPDH, GBA1, GPNMB, GPR88, GRIN1, GRP, GRPR, H3C1, H3C2, H3C4, H3C7, H4C1, H4C11, H4C12, H4C15, H4C16, H4C2, H4C4, H4C5, H4C6, H4C8, H4C9, HLA-DRB5, KCNJ10, LIMK1, LPAR1, LRRK2, NDUFA9, NF1, NKX6-2, NLGN1, NRXN1, NTRK2, OGDH, OLIG2, PARK7, PDHA1, PDHB, PFKM, PGK1, PINK1, PLA2G6, PLP1, PM20D1, PRKN, PTEN, RAB3A, RELN, RPL11, RPL23A, RPL27, RPL35, RPL35A, RPL36, RPL38, RPL6, RPS13, RPS15, RPS16, RPS27, RPS29, RPS5, SHANK3, SNCA, STK39, STXBP1, SYNGAP1, SYNJ1, UBA52, UNC13A, UQCRB, VPS35

Column: sup_enu-eN-NWR-0283-19-s07.xlsx-Memory_genes-All_cortex_genes
Genes (684): AANAT, ABCA1, ABI1, ACTB, ACTG1, ACTR3, ADRB2, AHCY, AIF1, AMOT, ANGPT1, ANGPT2, ANK3, ANKRD17, ANKRD28, ANXA2, AP2B1, AP2S1, APBB1, APOE, AQP4, ARF1, ARHGAP6, ARID2, ARID4B, ARPC1A, ARPC1B, ARPC2, ARPC3, ARPC4, ARPC5, ASF1A, ASS1, ATAD2, ATAD2B, ATF5, ATP8A1, ATP8A2, ATRX, AZGP1, BAG1, BAG4, BAHD1, BAIAP2, BAZ1B, BAZ2A, BCDIN3D, BCL10, BCOR, BEND3, BHLHE40, BIRC3, BLM, BRCA1, BRCC3, BRK1, BTG2, BTRC, C1QA, C1QB, C3, C5, CAB39, CABIN1, CALM1, CALM2, CAMK2D, CARTPT, CASK, CCBE1, CCL19, CCL2, CCN2, CD109, CD24, CD247, CD38, CD55, CD58, CD59, CD63, CD74, CDC42, CDC42SE2, CDC7, CDH11, CDH13, CDK5, CDKN2A, CEBPE, CELF1, CENPK, CEP112, CFD, CFH, CHEK2, CHMP1A, CHMP1B, CHMP2B, CHMP4A, CHMP4B, CHMP6, CHRNA2, CHUK, CLASP1, CLASP2, CLDN3, CLIC1, CLIC2, CNIH2, CNIH3, CNOT1, CNOT8, COLEC12, CORO1A, CORO1C, CRBN, CREBBP, CREBZF, CSF1R, CSK, CSNK1A1, CSNK2B, CTCF, CTNNA3, CTNNB1, CXADR, CYBA, CYFIP2, CYLD, DACT1, DACT3, DCC, DCLRE1A, DCLRE1B, DCN, DDX1, DDX60, DEK, DFFB, DHX58, DICER1, DLC1, DLG1, DLG2, DLG4, DNA2, DNAJA2, DNAJA4, DNAJB1, DNAJC7, DND1, DNMT1, DNMT3A, DNMT3B, DOCK1, DOT1L, EDN1, EFNB2, EFNB3, EIF2AK1, ELMO1, ELMO2, EMD, EPC1, ERCC4, ERCC6, EXD2, EXOSC10, EYA3, EZH2, F12, F8, FAN1, FAU, FBXW11, FCGR2A, FCGR3A, FCGRT, FEZF2, FGF2, FGFR1, FHOD1, FKBP1A, FKBP1B, FLNA, FMR1, FNBP1L, FOLR1, FOS, FYN, FZD1, FZD7, GABRA5, GABRB1, GABRB3, GBF1, GBP2, GJA1, GLMN, GNAQ, GOLPH3, GPX1, GRIA1, GRK6, GSTM2, GULP1, H1-1, H1-2, H1-3, H1-4, H2AC12, H2AC4, H2AC8, H2AJ, H2AZ1, H3-4, H3C1, H3C10, H3C12, H3C2, H3C3, H3C4, H3C6, H3C7, H3C8, H4C1, H4C11, H4C12, H4C16, H4C2, H4C4, H4C5, H4C6, H4C8, H4C9, HAT1, HAVCR2, HCK, HDAC4, HDAC5, HDAC6, HDAC8, HELLS, HELQ, HFE, HLA-C, HLA-DPA1, HLA-DPB1, HLA-DQB1, HLA-DRA, HLA-DRB1, HLA-DRB3, HLA-DRB4, HLA-DRB5, HLA-E, HLA-G, HMGB1, HMGB2, HMOX1, HP1BP3, HR, HRAS, HSP90AA1, HSP90AB1, HSPA1A, HSPA6, HSPB1, ICAM5, ID2, IDE, IFI30, IFITM1, IFITM2, IFITM3, IFNGR2, IL1B, IL33, IL4R, INO80, INSR, IRF7, ITGAM, ITGB1BP1, JAK1, JARID2, JUN, KANK1, KAT2A, KCNAB1, KCNQ1, KDM4A, KDM4D, KDR, KIT, KLF13, KLHL12, KLK5, KLK7, KYNU, LAT2, LEO1, LIMK1, LIN28B, LPAR1, LRRTM1, LY86, LY96, MAFB, MAP2, MAP2K4, MAP2K5, MAPK1, MAPK3, MAPK8, MAPKAP1, MARCO, MBD1, MBD2, MBD3, MCFD2, MCM2, MCM8, MDC1, MECP2, MEF2C, MEGF11, MEIS1, METAP1, METTL3, MFGE8, MID1, MIER1, MIS18BP1, MMRN2, MNDA, MT2A, MTF2, MYBBP1A, MYC, MYD88, MYL9, MYO10, MYO7A, N4BP2L2, NAP1L2, NASP, NCKAP1, NCOR1, NCOR2, NEDD4, NEDD4L, NFKBIA, NHEJ1, NLGN1, NMU, NOTCH1, NPHS1, NPY, NR2F2, NR2F6, NR4A2, NR4A3, NRAS, NRP1, NSF, NTSR1, NUP54, OAZ1, OAZ2, OAZ3, P2RX6, P2RY12, PAF1, PAK3, PALB2, PARVA, PAWR, PAXIP1, PCNA, PDCD6IP, PDGFRA, PECAM1, PER1, PFN2, PHF2, PHF8, PIAS4, PIF1, PIK3C2A, PIK3CD, PINX1, PKD2L1, PLCG1, PLCG2, PLN, PML, POLD1, POLD3, POLL, POLN, POLR1D, POLR1H, PPIF, PPM1E, PPP1CB, PPP6R1, PRIM1, PRKAB1, PRKCA, PRKCD, PRKCG, PRKG1, PRMT7, PROS1, PRR5, PSMA3, PSMB10, PSMB2, PSMB3, PSMB4, PSMC1, PSMC5, PSMC6, PSMD1, PSMD12, PSMD13, PSMD14, PSMD5, PSME3, PTEN, PTGER3, PTGER4, PTK2, PTPN11, PTPN2, PTPN23, PTPRC, PTPRG, PTPRM, PTPRR, PUM2, PYDC1, RAB10, RAB14, RAB1A, RAB34, RAB3GAP1, RAB3GAP2, RAC1, RAD51C, RAD52, RAD54B, RAD54L, RAP2B, RASGRP1, RBBP4, RBM15, RBM4, RBM4B, RECQL, RECQL5, RELN, RFTN2, RGS19, RGS20, RHOA, RIF1, RIPK2, ROBO1, ROBO2, RPA3, RPL10A, RPL12, RPL19, RPL21, RPL22, RPL23, RPL23A, RPL24, RPL26, RPL26L1, RPL27, RPL27A, RPL28, RPL29, RPL30, RPL31, RPL32, RPL34, RPL35, RPL35A, RPL36, RPL37, RPL39, RPL4, RPL41, RPL6, RPLP0, RPLP1, RPS10, RPS12, RPS13, RPS14, RPS15A, RPS17, RPS18, RPS2, RPS20, RPS21, RPS23, RPS24, RPS25, RPS26, RPS27, RPS27A, RPS29, RPS3A, RPS4X, RPS4Y1, RPS6, RPS9, RSPO3, RTEL1, S100A10, S1PR1, SAR1B, SASH1, SCFD1, SEC24A, SEC24C, SEC24D, SEC61G, SEC62, SEC63, SEMA3E, SEMA5A, SERPINA1, SETDB1, SF3B1, SFRP2, SHANK1, SHC1, SHPRH, SIRT1, SIRT4, SKAP1, SKAP2, SLC30A1, SLC7A11, SLIT1, SLIT3, SLITRK6, SMAD3, SMARCAD1, SMARCC1, SMC2, SMC5, SMCHD1, SNAP91, SNX3, SOS1, SP100, SPCS1, SPCS2, SPG21, SPPL3, SQSTM1, SRI, SRP19, SRP54, SRP9, SRPK1, SRPX, SRRT, SSC5D, ST13, STARD13, STAT1, STK39, STRAP, STXBP3, SULF1, SULF2, SUSD4, SUV39H2, SUZ12, SWAP70, SYK, SYNCRIP, SYNJ2BP, TAB2, TAC1, TAF1A, TAF1C, TAF1D, TARBP2, TAS1R1, TAS2R10, TAS2R13, TAS2R14, TAS2R19, TAS2R20, TAS2R30, TAS2R31, TAS2R4, TAS2R43, TAS2R45, TAS2R5, TAS2R50, TCF7L2, TCTN1, TDG, TEK, TENT4A, TERT, TET1, TFAP2C, TFG, TFIP11, TGM2, TINF2, TLE2, TLN1, TLR1, TLR2, TLR3, TLR4, TMED10, TMEFF2, TNFRSF14, TNFRSF21, TNIP3, TNNT2, TNRC6A, TNRC6C, TONSL, TPM1, TRAF2, TRAPPC2, TRAPPC2L, TREM2, TRIM22, TRIM27, TRIM28, TSG101, TSKU, TSPYL1, TSPYL2, TSPYL4, TUB, TUSC2, UBA52, UBE2D2, UBE2N, UBR2, UHRF1, UIMC1, UNC93B1, UPF1, USP2, VAMP7, VAPB, VASH1, VAV1, VAV2, VPS37B, VPS37C, VPS4B, VSIG4, VTA1, WFDC1, WIPF3, WNT11, WNT4, WNT5A, WWTR1, XRCC1, YWHAQ, ZAP70, ZBTB1, ZBTB16, ZC3HAV1, ZNF304

Column: sup_enu-eN-NWR-0283-19-s07.xlsx-Memory_genes-All_subcortex_genes
Genes (845): AAAS, AAK1, ABCF1, ABCG1, ABHD6, ABR, ACSBG1, ACSL4, ACTB, ACTR2, ACTR3, ADA, ADORA2B, ADRA1A, ADRA2A, AFG3L2, AFMID, AGT, ALDH1L1, ALDH4A1, ALDH5A1, ALDH6A1, ALS2, AMDHD1, AMPD3, AMPH, ANK1, ANK3, ANXA2, AP1AR, AP1G1, AP2A1, AP2A2, AP2B1, AP2M1, AP2S1, AP3B2, AP3M1, AP3S1, APBA1, APBA2, APC, APOC1, APOE, APP, ARC, ARF1, ARF4, ARL6, ARPC1A, ARPC2, ARPC3, ARPC4, ARPC5, ARRB2, ARX, ASF1A, ASRGL1, ATAD1, ATAD2, ATAD2B, ATCAY, ATG16L2, ATG3, ATG4C, ATL1, ATM, ATP1A3, ATP8A2, ATXN10, BAIAP2, BAIAP3, BBS4, BBS7, BCL11B, BCL9, BDNF, BICD2, BMP6, BNIP1, BOK, BRAF, BRSK1, BRSK2, BSN, BTBD3, BTBD9, C1QL3, C2CD4A, C2CD4C, C2CD4D, CA7, CACNA1E, CACNA1H, CACNA1I, CACNB1, CACNB3, CACNG3, CACNG8, CADPS, CADPS2, CALU, CAMK1, CAMK2A, CAMK2B, CAMSAP2, CAMSAP3, CANX, CARNS1, CASC3, CASK, CASP3, CAT, CCK, CD9, CDH11, CDH2, CDH4, CDK5, CDK5R1, CDK6, CDON, CECR2, CELF4, CELSR2, CELSR3, CHCHD3, CHL1, CHMP1A, CHMP4A, CHMP4B, CHMP7, CHN1, CHRM1, CHRM2, CHRM3, CHRNA7, CHRNB2, CLASP1, CLDN11, CLSTN1, CLSTN2, CLSTN3, CLTB, CNIH2, CNIH3, CNOT2, CNOT6, CNP, CNR1, CNTN1, CNTN2, CNTNAP1, COMT, CORO1A, CPEB3, CPLX2, CPNE6, CRHBP, CRK, CRMP1, CRPPA, CSNK1D, CSPG5, CTNNA2, CXCR4, DAB1, DAB2IP, DAPK1, DBN1, DCC, DCLK1, DCLK2, DCP1A, DCPS, DCTPP1, DDX3Y, DEAF1, DENND1A, DICER1, DIS3, DLG2, DLG3, DLG4, DLGAP1, DLGAP2, DLL1, DNAJC5, DNAJC6, DNASE2, DNER, DNM1, DOC2A, DOC2B, DPYSL4, DROSHA, DSCAM, DSCAML1, DTNA, DUSP10, DUT, DYNC1I1, EDC3, EEA1, EFNA3, EFNA4, EFNB1, EFNB2, EFNB3, EGR2, EGR3, EHD3, EIF1, EIF2AK4, EIF2B4, EIF2B5, EIF2D, EIF2S2, EIF3A, EIF3D, EIF3E, EIF3F, EIF3G, EIF3H, EIF3J, EIF3L, EIF4A2, EIF4B, EIF4E2, EIF4H, EIF6, EMX1, ENPP1, ENPP4, EPG5, EPHA4, EPHA5, EPHA6, EPHA7, EPHB2, EPHX2, EPS15, ERBB3, ERN1, ESPL1, ETV5, EXOC2, EXOC3L1, EXOC4, EXOC6, EXOC6B, EXOSC10, EXOSC8, EXT1, FA2H, FARP1, FAU, FBXO45, FEZF2, FGF1, FGFR1, FKBP1B, FLOT1, FLOT2, FLRT2, FLRT3, FYN, GABBR2, GABRA2, GABRA3, GABRA5, GABRB1, GABRB3, GABRG2, GAL3ST1, GALT, GDAP1, GIT1, GLRB, GLS, GNA15, GNAI1, GNAI3, GNAQ, GOSR2, GPM6A, GPM6B, GPR176, GPRASP3, GPRIN1, GRB2, GRIA1, GRIA2, GRIA3, GRIK2, GRIK4, GRIK5, GRIN1, GRIN2A, GRIN2B, GRIP1, GRM5, GRM7, GSK3A, GSK3B, GSTP1, GSTZ1, H1-0, HDAC11, HERC1, HMGB1, HMGB2, HOMER1, HOMER2, HOMER3, HPRT1, HRH1, HSD17B14, HSD17B6, HTR1A, HTR2A, HTR3B, HTR4, HTT, ICMT, IGF1, IGSF9, IL13RA2, ILK, ISG20, ISL1, ITPKA, JAM3, JPH3, JPH4, KCNB1, KCNC4, KCNH1, KCNJ10, KCNMB2, KCNMB4, KCNN1, KCNQ2, KCNQ5, KIDINS220, KIF3A, KIF3B, KIF3C, KIFAP3, KIT, KLF15, KLF7, KLHL12, KLK6, L1CAM, LAMA2, LAMB2, LDLRAP1, LEF1, LGI1, LHX2, LHX3, LHX6, LIF, LIN28B, LIN7A, LIN7C, LINGO1, LPAR1, LRFN2, LRFN3, LRFN4, LRFN5, LRP8, LRRC4, LRRC4B, LRRN2, LSM2, LSM5, LSM6, LSM7, LTBP4, LYN, LZTS1, MAGOH, MAL, MAP1B, MAP1S, MAP2, MAP2K3, MAP6, MAPK1, MAPK8IP2, MAPK8IP3, MAPK9, MARK2, MBP, MCFD2, MEF2C, METRN, MIER1, MINK1, MLH1, MLYCD, MSTO1, MTAP, MTIF2, MTMR2, MTPAP, MUTYH, MXRA8, MYH9, MYO1C, MYOD1, NAPA, NCAM1, NCK2, NDN, NDRG1, NEDD4, NEIL1, NETO1, NETO2, NEUROD1, NEUROD2, NFATC4, NFIB, NKD2, NKX2-2, NKX6-1, NKX6-2, NLGN1, NLGN2, NLGN3, NLGN4Y, NPHS1, NPTN, NPTX1, NPTX2, NPY, NPY2R, NR1D1, NR2E1, NR4A2, NR4A3, NRGN, NRP1, NRXN1, NSF, NT5C, NT5E, NT5M, NTHL1, NTNG2, NTRK3, NUDT12, NUDT16, NUDT5, NUMB, NUMBL, NUP107, NUP133, NUP160, NUP188, NUP210, NUP43, NUP54, OGDH, OLIG1, OLIG2, OPA1, OPHN1, P2RX2, PACS2, PACSIN1, PAFAH1B1, PAK3, PALS1, PAN2, PARD3, PCBD1, PCBP2, PCDH8, PCDHB2, PCLO, PDE10A, PDE11A, PDE1B, PDE3A, PDE7B, PDE8A, PDE9A, PDYN, PER2, PFN2, PHF2, PHF8, PHGDH, PIBF1, PICK1, PIP5K1C, PLCB1, PLEKHO1, PLK2, PLLP, PLP1, PLXNA1, PLXNA2, PLXNA3, PLXNA4, PLXNC1, PMP22, PNP, PNPT1, POLR2G, POM121, POMZP3, PON3, POU3F2, PPARGC1A, PPFIA3, PPP1R9B, PPP2R2A, PPP3CA, PPP3CB, PPP6R1, PRKAA1, PRKACA, PRKCE, PRKCG, PRKG1, PRPF18, PRTFDC1, PRX, PSRC1, PTEN, PTGER4, PTK2, PTK2B, PTPRA, PTPRN, PTPRN2, PTPRO, PTPRS, QDPR, QKI, QPRT, RAB10, RAB11A, RAB11FIP2, RAB14, RAB15, RAB1B, RAB27B, RAB35, RAB3A, RAB3B, RAB3D, RAB5A, RAB6A, RAB6B, RAB7A, RAB8A, RAB8B, RAB9B, RABGEF1, RAC1, RAN, RANBP9, RAPGEF2, RAPGEF4, RAPH1, RAPSN, RASA1, RASGRF1, RBFOX2, RERE, RGS14, RHOT1, RIMS1, RIMS4, RIN1, RNH1, ROCK2, RPH3AL, RPL10, RPL10A, RPL11, RPL12, RPL13, RPL13A, RPL14, RPL17, RPL18, RPL18A, RPL19, RPL21, RPL23, RPL23A, RPL24, RPL26, RPL27, RPL3, RPL30, RPL31, RPL32, RPL34, RPL35, RPL35A, RPL36A, RPL37, RPL37A, RPL38, RPL39, RPL4, RPL41, RPL5, RPL7, RPL7A, RPL8, RPL9, RPLP0, RPLP1, RPS10, RPS11, RPS12, RPS13, RPS14, RPS15, RPS15A, RPS16, RPS17, RPS18, RPS19, RPS20, RPS23, RPS25, RPS26, RPS27, RPS27A, RPS28, RPS29, RPS3, RPS3A, RPS4X, RPS4Y1, RPS5, RPS6, RPS7, RPS8, RPS9, RPSA, RTN3, RTN4R, RTN4RL1, RTN4RL2, RTP4, RXRA, RYR1, S100B, SCAMP5, SCFD2, SCYL2, SDAD1, SDCBP, SEC23IP, SEH1L, SEMA4F, SEMA5B, SERINC5, SETDB1, SH3GL2, SH3TC2, SHANK1, SHANK2, SHANK3, SHC3, SHISA6, SHISA7, SHROOM2, SIPA1L1, SIRT2, SKI, SLC17A7, SLC4A10, SLC8A2, SLC9A6, SLIT1, SLIT2, SLIT3, SLITRK1, SLITRK3, SLITRK4, SLITRK5, SMAP1, SMG1, SMG5, SMPD3, SMYD3, SNAP25, SNAP29, SNAP91, SNCA, SNPH, SNX19, SNX2, SNX4, SOD1, SORT1, SOS1, SOX10, SOX11, SOX2, SOX8, SPAST, SPCS2, SPICE1, SPINK8, SPRY1, SPRY2, SPTBN5, SREBF1, SRF, SRGAP2, SRP68, SRP9, SSR2, SST, SSTR1, SSTR2, STAT3, STMN3, STX12, STX1A, STX1B, STX3, STX6, STX7, STXBP1, SYN1, SYN2, SYNGAP1, SYNGR1, SYNJ1, SYP, SYT1, SYT11, SYT12, SYT14, SYT17, SYT3, SYT4, SYT5, SYT7, SYTL2, SYTL5, TAC1, TACR2, TBC1D10A, TBC1D10B, TBC1D14, TBC1D17, TBC1D24, TBC1D5, TECPR1, TENT2, TET1, TET2, TGFB2, TMEM106B, TMOD2, TNF, TNR, TOR1A, TPR, TRAM1, TRAM1L1, TRAPPC2, TRAPPC5, TRAPPC6B, TRAPPC9, TRIM27, TSC1, TSKU, TSPAN2, TUT4, UBE2B, UBE2Q1, UBQLN2, UCHL1, UGT8, UHMK1, UHRF1, UHRF2, UNC13A, UNC13B, UNC5A, UNC5D, UPF1, UPF3A, UPF3B, UPP1, USP14, USP33, USP46, USP9X, VAMP2, VAMP4, VAMP7, VCPIP1, VDAC1, VIP, VPS11, VPS13A, VPS26B, VPS33A, VPS33B, VPS35, VPS39, VPS41, VPS8, VTI1A, WASL, WDR43, WDR5, WIPI2, WNT10B, WNT5A, XK, XRN1, YKT6, YWHAG, YWHAH, YWHAZ, ZC3H12A, ZFP36L1, ZFP36L2, ZFYVE27, ZHX2, ZNF219, ZNF24, ZNF280A, ZNF280B, ZNF335, ZNF396

Column: sup_enu-eN-NWR-0283-19-s07.xlsx-Memory_genes-Cortex-subcortex_overlap
Genes (135): ACTB, ACTR3, ANK3, ANXA2, AP2B1, AP2S1, APOE, ARF1, ARPC1A, ARPC2, ARPC3, ARPC4, ARPC5, ASF1A, ATAD2, ATAD2B, ATP8A2, BAIAP2, CASK, CDH11, CDK5, CHMP1A, CHMP4A, CHMP4B, CLASP1, CNIH2, CNIH3, CORO1A, DCC, DICER1, DLG2, DLG4, EFNB2, EFNB3, EXOSC10, FAU, FEZF2, FGFR1, FKBP1B, FYN, GABRA5, GABRB1, GABRB3, GNAQ, GRIA1, HMGB1, HMGB2, KIT, KLHL12, LIN28B, LPAR1, MAP2, MAPK1, MCFD2, MEF2C, MIER1, NEDD4, NLGN1, NPHS1, NPY, NR4A2, NR4A3, NRP1, NSF, NUP54, PAK3, PFN2, PHF2, PHF8, PPP6R1, PRKCG, PRKG1, PTEN, PTGER4, PTK2, RAB10, RAB14, RAC1, RPL10A, RPL12, RPL19, RPL21, RPL23, RPL23A, RPL24, RPL26, RPL27, RPL30, RPL31, RPL32, RPL34, RPL35, RPL35A, RPL37, RPL39, RPL4, RPL41, RPLP0, RPLP1, RPS10, RPS12, RPS13, RPS14, RPS15A, RPS17, RPS18, RPS20, RPS23, RPS25, RPS26, RPS27, RPS27A, RPS29, RPS3A, RPS4X, RPS4Y1, RPS6, RPS9, SETDB1, SHANK1, SLIT1, SLIT3, SNAP91, SOS1, SPCS2, SRP9, TAC1, TET1, TRAPPC2, TRIM27, TSKU, UHRF1, UPF1, VAMP7, WNT5A

Column: sup_enu-eN-NWR-0283-19-s07.xlsx-Memory_genes-Cortex-specific
Genes (549): AANAT, ABCA1, ABI1, ACTG1, ADRB2, AHCY, AIF1, AMOT, ANGPT1, ANGPT2, ANKRD17, ANKRD28, APBB1, AQP4, ARHGAP6, ARID2, ARID4B, ARPC1B, ASS1, ATF5, ATP8A1, ATRX, AZGP1, BAG1, BAG4, BAHD1, BAZ1B, BAZ2A, BCDIN3D, BCL10, BCOR, BEND3, BHLHE40, BIRC3, BLM, BRCA1, BRCC3, BRK1, BTG2, BTRC, C1QA, C1QB, C3, C5, CAB39, CABIN1, CALM1, CALM2, CAMK2D, CARTPT, CCBE1, CCL19, CCL2, CCN2, CD109, CD24, CD247, CD38, CD55, CD58, CD59, CD63, CD74, CDC42, CDC42SE2, CDC7, CDH13, CDKN2A, CEBPE, CELF1, CENPK, CEP112, CFD, CFH, CHEK2, CHMP1B, CHMP2B, CHMP6, CHRNA2, CHUK, CLASP2, CLDN3, CLIC1, CLIC2, CNOT1, CNOT8, COLEC12, CORO1C, CRBN, CREBBP, CREBZF, CSF1R, CSK, CSNK1A1, CSNK2B, CTCF, CTNNA3, CTNNB1, CXADR, CYBA, CYFIP2, CYLD, DACT1, DACT3, DCLRE1A, DCLRE1B, DCN, DDX1, DDX60, DEK, DFFB, DHX58, DLC1, DLG1, DNA2, DNAJA2, DNAJA4, DNAJB1, DNAJC7, DND1, DNMT1, DNMT3A, DNMT3B, DOCK1, DOT1L, EDN1, EIF2AK1, ELMO1, ELMO2, EMD, EPC1, ERCC4, ERCC6, EXD2, EYA3, EZH2, F12, F8, FAN1, FBXW11, FCGR2A, FCGR3A, FCGRT, FGF2, FHOD1, FKBP1A, FLNA, FMR1, FNBP1L, FOLR1, FOS, FZD1, FZD7, GBF1, GBP2, GJA1, GLMN, GOLPH3, GPX1, GRK6, GSTM2, GULP1, H1-1, H1-2, H1-3, H1-4, H2AC12, H2AC4, H2AC8, H2AJ, H2AZ1, H3-4, H3C1, H3C10, H3C12, H3C2, H3C3, H3C4, H3C6, H3C7, H3C8, H4C1, H4C11, H4C12, H4C16, H4C2, H4C4, H4C5, H4C6, H4C8, H4C9, HAT1, HAVCR2, HCK, HDAC4, HDAC5, HDAC6, HDAC8, HELLS, HELQ, HFE, HLA-C, HLA-DPA1, HLA-DPB1, HLA-DQB1, HLA-DRA, HLA-DRB1, HLA-DRB3, HLA-DRB4, HLA-DRB5, HLA-E, HLA-G, HMOX1, HP1BP3, HR, HRAS, HSP90AA1, HSP90AB1, HSPA1A, HSPA6, HSPB1, ICAM5, ID2, IDE, IFI30, IFITM1, IFITM2, IFITM3, IFNGR2, IL1B, IL33, IL4R, INO80, INSR, IRF7, ITGAM, ITGB1BP1, JAK1, JARID2, JUN, KANK1, KAT2A, KCNAB1, KCNQ1, KDM4A, KDM4D, KDR, KLF13, KLK5, KLK7, KYNU, LAT2, LEO1, LIMK1, LRRTM1, LY86, LY96, MAFB, MAP2K4, MAP2K5, MAPK3, MAPK8, MAPKAP1, MARCO, MBD1, MBD2, MBD3, MCM2, MCM8, MDC1, MECP2, MEGF11, MEIS1, METAP1, METTL3, MFGE8, MID1, MIS18BP1, MMRN2, MNDA, MT2A, MTF2, MYBBP1A, MYC, MYD88, MYL9, MYO10, MYO7A, N4BP2L2, NAP1L2, NASP, NCKAP1, NCOR1, NCOR2, NEDD4L, NFKBIA, NHEJ1, NMU, NOTCH1, NR2F2, NR2F6, NRAS, NTSR1, OAZ1, OAZ2, OAZ3, P2RX6, P2RY12, PAF1, PALB2, PARVA, PAWR, PAXIP1, PCNA, PDCD6IP, PDGFRA, PECAM1, PER1, PIAS4, PIF1, PIK3C2A, PIK3CD, PINX1, PKD2L1, PLCG1, PLCG2, PLN, PML, POLD1, POLD3, POLL, POLN, POLR1D, POLR1H, PPIF, PPM1E, PPP1CB, PRIM1, PRKAB1, PRKCA, PRKCD, PRMT7, PROS1, PRR5, PSMA3, PSMB10, PSMB2, PSMB3, PSMB4, PSMC1, PSMC5, PSMC6, PSMD1, PSMD12, PSMD13, PSMD14, PSMD5, PSME3, PTGER3, PTPN11, PTPN2, PTPN23, PTPRC, PTPRG, PTPRM, PTPRR, PUM2, PYDC1, RAB1A, RAB34, RAB3GAP1, RAB3GAP2, RAD51C, RAD52, RAD54B, RAD54L, RAP2B, RASGRP1, RBBP4, RBM15, RBM4, RBM4B, RECQL, RECQL5, RELN, RFTN2, RGS19, RGS20, RHOA, RIF1, RIPK2, ROBO1, ROBO2, RPA3, RPL22, RPL26L1, RPL27A, RPL28, RPL29, RPL36, RPL6, RPS2, RPS21, RPS24, RSPO3, RTEL1, S100A10, S1PR1, SAR1B, SASH1, SCFD1, SEC24A, SEC24C, SEC24D, SEC61G, SEC62, SEC63, SEMA3E, SEMA5A, SERPINA1, SF3B1, SFRP2, SHC1, SHPRH, SIRT1, SIRT4, SKAP1, SKAP2, SLC30A1, SLC7A11, SLITRK6, SMAD3, SMARCAD1, SMARCC1, SMC2, SMC5, SMCHD1, SNX3, SP100, SPCS1, SPG21, SPPL3, SQSTM1, SRI, SRP19, SRP54, SRPK1, SRPX, SRRT, SSC5D, ST13, STARD13, STAT1, STK39, STRAP, STXBP3, SULF1, SULF2, SUSD4, SUV39H2, SUZ12, SWAP70, SYK, SYNCRIP, SYNJ2BP, TAB2, TAF1A, TAF1C, TAF1D, TARBP2, TAS1R1, TAS2R10, TAS2R13, TAS2R14, TAS2R19, TAS2R20, TAS2R30, TAS2R31, TAS2R4, TAS2R43, TAS2R45, TAS2R5, TAS2R50, TCF7L2, TCTN1, TDG, TEK, TENT4A, TERT, TFAP2C, TFG, TFIP11, TGM2, TINF2, TLE2, TLN1, TLR1, TLR2, TLR3, TLR4, TMED10, TMEFF2, TNFRSF14, TNFRSF21, TNIP3, TNNT2, TNRC6A, TNRC6C, TONSL, TPM1, TRAF2, TRAPPC2L, TREM2, TRIM22, TRIM28, TSG101, TSPYL1, TSPYL2, TSPYL4, TUB, TUSC2, UBA52, UBE2D2, UBE2N, UBR2, UIMC1, UNC93B1, USP2, VAPB, VASH1, VAV1, VAV2, VPS37B, VPS37C, VPS4B, VSIG4, VTA1, WFDC1, WIPF3, WNT11, WNT4, WWTR1, XRCC1, YWHAQ, ZAP70, ZBTB1, ZBTB16, ZC3HAV1, ZNF304
